Paper: PMC13067999 (part 1 of 3)
Source: Rummagene, which extracts columns of genes from supplementary tables. Genes are given as human symbols even where the study used another organism, and not in the table's order.

Column: NIHMS2137280-supplement-Supplementary_Table_2.xlsx-H3K4me123_FDR_0_05_Log2FC_1-Unnamed_54
Genes (115): ABCA8, ADAMTS18, ADGRD1, ANXA8, APCDD1, ARPP21, ARRDC5, BLNK, C10orf71, C16orf78, CALHM1, CAPSL, CASS4, CCR7, CCR9, CLNK, CMYA5, CYYR1, DHRS12, DMAC1, DNTT, EBF1, ERMN, FAT3, FCN1, FCN2, FXYD2, GALNT18, GPIHBP1, GPR17, GRIN1, HADH, HERPUD1, HS3ST1, HS3ST3B1, IGLL5, IL7R, IRF8, ITGB7, KCTD12, KIAA2012, KIR3DL3, KRT83, LEMD3, LGMN, LILRA1, LILRA5, LILRB1, LRRC26, LRRC38, LZTFL1, MAG, MAP4K4, MAS1, MB, MME, MROH5, MSMB, MSR1, MYL3, MYO7A, MYOM2, N4BP3, NCR2, NFKBIB, NPLOC4, NPTX2, NTN1, NUDT8, OR5AN1, P2RY14, PACSIN1, PADI1, PAK1, PDE7A, PDZK1, PI16, PLA2G4D, PPP1R14C, PPP1R16B, PSAPL1, PSTPIP1, RAB31, RASD2, RBMS3, RETREG1, RHBDF2, RIMS3, RIOX2, RNF123, RORC, RRAS2, SARDH, SH3RF3, SHROOM3, SLC16A14, SLCO2A1, SMPD3, SPON1, SPRY4, ST18, STX8, SYN2, TCF4, TMEM210, TNFRSF4, TREML4, TRIM67, VOPP1, VPREB1, VSX1, WFS1, ZNF280B, ZNF831, ZP1

Column: NIHMS2137280-supplement-Supplementary_Table_2.xlsx-H3K4me123_FDR_0_05_Log2FC_1-Unnamed_64
Genes (635): ABI1, ABLIM2, ACRV1, ACTBL2, ADA, ADAMTS7, ADAMTS8, ADAMTSL2, ADCK1, ADCY5, ADD3, ADORA1, ADPRHL1, ADRA2B, AEBP1, AIRE, AKAP12, AKTIP, ALG12, ALG14, ALKAL2, AMOT, ANKEF1, ANKH, ANKRD1, ANKS6, ANO1, ANTXRL, ANXA8, APBA1, APBB1IP, APCDD1, APOA1, APOBEC2, AQP2, AQP5, ARHGEF10, ARPP21, ARRDC5, ASB1, ASTN1, ATF7IP2, ATP2B2, ATP6V0E2, ATP8A1, ATPAF2, AUTS2, BANK1, BCL7A, BEAN1, BIN3, BLK, BLNK, BRF1, BTBD6, BTG2, BTLA, C22orf15, C3orf52, C8orf33, CACNA1S, CACNG5, CALD1, CALM1, CAMKMT, CAPN13, CAPN14, CAPN3, CAPN8, CAPSL, CARNS1, CBLC, CCDC14, CCDC182, CCDC85C, CCDC91, CCN2, CCNJL, CCR6, CCRL2, CD1C, CD22, CD248, CD27, CD79B, CD81, CD9, CD96, CDHR3, CDK14, CDS2, CEACAM5, CEACAM6, CEMIP, CEP112, CETP, CHCHD10, CHD1, CHD7, CHIT1, CHMP6, CHRNB4, CHST15, CIB4, CIITA, CIMIP7, CLPTM1L, CLTC, CMBL, CMTM2, CMTM8, CMYA5, CNGA2, CNTN2, COBL, COL13A1, COLEC12, COQ9, CORO2B, COX4I1, CPA6, CPM, CPNE5, CPSF3, CR2, CRELD2, CRISPLD2, CRMP1, CRYBB2, CRYBB3, CSGALNACT1, CSHL1, CSNK1E, CST2, CST5, CTCFL, CYBB, CYFIP2, CYGB, CYP2C8, CYP2D7, DCANP1, DCP2, DCUN1D4, DDIT4L, DDR1, DHX37, DIPK1C, DLEU7, DLL4, DNAH11, DNMT3L, DNTT, DOK4, DPP7, DRICH1, DTX1, DUSP26, DYDC1, DYNAP, DYRK3, E2F2, E2F7, EBF1, ECM1, EDN3, EFTUD2, EHD1, EHD3, EIF2AK3, EIPR1, ELFN2, ERAP1, ESM1, ESPNL, F2RL3, FAAH, FABP6, FADS3, FAM107B, FAM163B, FAM171A1, FAM241A, FAM3C, FAM3D, FAM9C, FARS2, FATE1, FBXL5, FCRL1, FGD2, FGF6, FGF9, FHIT, FLT4, FOXO6, FZD2, GAB1, GABRR3, GADL1, GALNT2, GARIN3, GAS2, GAS7, GCSAM, GEN1, GGTLC2, GH1, GIMAP8, GINS3, GJC2, GLYAT, GNAZ, GNG12, GP9, GPAT2, GPD1, GPR150, GPR176, GPSM1, GRB7, GRK5, GSDME, GUK1, HBEGF, HDAC5, HHIP, HIGD1B, HLX, HMHB1, HNF1B, HOXA11, HOXC4, HS1BP3, HS3ST1, HS3ST4, ID3, IFTAP, IGFBP2, IGLL1, IGLL5, IL7R, INSC, INTS3, IQSEC1, IRF8, IRS1, IRX1, ISG20, ISM1, ISM2, ITCH, ITGB1BP1, ITIH3, ITIH4, IVL, JRK, KATNAL1, KATNIP, KAZALD1, KCNG2, KCNH8, KCNJ6, KCNMB1, KCNQ3, KIAA1671, KIF24, KLHDC4, KLHL14, KLRF2, KRTAP5-7, LCK, LCN10, LCN15, LCN6, LCN8, LDLRAD4, LEF1, LEMD3, LGR5, LGR6, LHPP, LIG4, LILRA1, LILRA2, LILRA4, LILRA5, LILRB1, LILRB2, LIMS2, LINGO4, LMF2, LOXL2, LRFN2, LRGUK, LRIG1, LRPPRC, LRRC14B, LRRC26, LRRC38, LRRC3C, LRRC8C, LTA, LTF, LUZP2, LY86, LYSMD4, MAD1L1, MAP2K5, MAT1A, MCIDAS, MCM4, MDM2, MED9, MEF2A, MFAP5, MFNG, MGAT5, MGMT, MIMS1, MLIP, MME, MMP11, MND1, MOXD1, MRGPRX1, MSGN1, MSH6, MSR1, MT1X, MTCL1, MTG1, MTG2, MUSTN1, MYBL2, MYBPH, MYDGF, MYL4, MYLK, MYO15B, MYO18B, MYO7B, MYT1L, NADSYN1, NAV1, NBPF4, NCF4, NDFIP2, NDUFS6, NEB, NEIL1, NEUROG2, NEXN, NFKB1, NID2, NKD2, NLRC5, NOD1, NOXA1, NPPC, NREP, NRM, NRN1, NRXN2, NSUN6, NTN3, NTNG1, NUDT13, NUDT3, NUDT7, OMP, OR10A6, OR4B1, OR5B21, OR5P3, OR7A10, OR7A5, OSBPL10, OSR1, OTOS, P2RX1, P2RX5, PAG1, PAK1, PALM2AKAP2, PARD3, PATE1, PAX5, PCCB, PCDH9, PDE6D, PDE9A, PDGFRL, PDPN, PDSS1, PELI3, PFKL, PGAM2, PGBD5, PGLYRP3, PHF2, PI16, PKHD1, PLA2G5, PLCB3, PLCH2, PLEKHG1, PLEKHM1, PLXNA1, POLR2C, POLR2M, POU2AF1, POU3F3, PPFIA4, PPP1CA, PPP1R14B, PPP1R16B, PPP1R18, PPP1R37, PPP1R3G, PPP2R5C, PPP3CC, PRCD, PRDM2, PRKCA, PRKCE, PRKDC, PRL, PRLR, PRR23E, PSCA, PSD3, PSMD14, PTCRA, PTMA, PVRIG, PXDN, PXK, RAB11FIP5, RAB17, RAB20, RAD54B, RAG1, RAG2, RAI14, RASD1, RASIP1, RASSF10, RBM38, RCBTB2, REEP5, RETREG1, RFC3, RGSL1, RHBDF2, RHD, RHOB, RIMKLB, RIMS3, RIPPLY3, RNASEL, RNF152, RNFT2, RNLS, RORC, RPGRIP1L, RPS10-NUDT3, RSPH14, RTN4R, RTP5, RUBCNL, S100A1, SAG, SARDH, SATB1, SBF1, SCML4, SCN3A, SEMA5B, SERINC2, SERINC5, SFSWAP, SFXN5, SGCD, SH2D1B, SH2D4A, SH2D4B, SH3RF3, SHOC1, SHPK, SHROOM3, SIAH2, SIM2, SIPA1L2, SIX4, SLAMF6, SLC22A11, SLC22A12, SLC22A13, SLC23A1, SLC26A9, SLC27A3, SLC32A1, SLC35E3, SLC39A12, SLC6A20, SLC6A3, SLC8A1, SLC9A9, SLCO2B1, SLFNL1, SMARCA4, SMARCA5, SMC1B, SMC6, SNN, SNRNP70, SNTG2, SNX22, SNX25, SP110, SP140, SPEF2, SPMIP10, SPP2, SPRING1, SPRR4, SPSB1, SSTR4, ST18, STAG3, STH, STIMATE, STIMATE-MUSTN1, STK32B, STK39, SYCP3, SYN2, SYNDIG1, SYNDIG1L, SYNE3, SYNM, SYVN1, TASOR2, TBC1D10C, TBC1D19, TBC1D3, TBC1D7-LOC100130357, TBCD, TBX2, TCF3, TCF4, TCL1A, TCL1B, TDP2, TEAD4, TEKT5, TENM4, TERF2, TERT, TEX44, TIFAB, TIMD4, TLE5, TLR9, TMCO4, TMEM131L, TMEM209, TMEM210, TMEM272, TMEM63C, TMEM72, TMEM9, TMPRSS3, TNF, TNFRSF13B, TNFRSF13C, TNFRSF21, TOP3B, TPO, TRIM44, TRIP13, TRPV1, TSHR, TSN, TSPAN14, TSPAN9, TTC23, TTLL2, TUBA4B, TUBA8, TVP23A, TXNRD2, UBALD2, UBASH3B, UBE2E2, UBE2N, UGCG, UGT3A1, UGT3A2, UHRF1, UNC5D, URB2, USF3, USP18, USP36, VDAC1, VPREB1, VPREB3, VPS13D, VPS18, VRTN, VWC2L, WDR4, WFS1, WNT9A, WT1, XPNPEP2, YIPF1, ZBTB21, ZC3H3, ZCCHC24, ZCCHC7, ZFAT, ZHX2, ZNF177, ZNF200, ZNF22, ZNF263, ZNF423, ZNF470, ZNF644, ZNF70, ZNF704, ZNF750

Column: NIHMS2137280-supplement-Supplementary_Table_2.xlsx-H3K4me123_FDR_0_05_Log2FC_1-Unnamed_74
Genes (968): A4GALT, ABAT, ABCB4, ABI3, ACBD3, ACOXL, ACP5, ACTR3, ACYP2, ADAM19, ADAM28, ADAMDEC1, ADAMTS7, ADAP2, ADD1, ADGRD1, ADPRHL1, ADRB2, ADSL, AEBP1, AFF3, AGBL2, AGBL4, AGRP, AIM2, AIP, AKAP11, AKAP5, ALDH3B2, ALPK2, ALPL, AMN, ANGPTL2, ANGPTL6, ANGPTL7, ANKRD44, ANXA6, AP1M1, AP1S3, APOBEC3G, APOBEC3H, ARHGAP17, ARHGAP24, ARHGAP30, ARHGEF18, ARID5B, ARK2N, ARL17A, ARL4C, ARMH3, ASAH2B, ASAP1, ASB16, ASB2, ASCC1, ATF7IP, ATF7IP2, ATG5, ATOSA, ATP2B1, ATP6V1G3, ATP8A1, B2M, B4GALT1, BACE2, BAG3, BAIAP3, BAK1, BANK1, BASP1, BCAP29, BCAS4, BCL2, BCL2A1, BEND5, BFSP2, BHLHA9, BLK, BLNK, BMF, BOD1L1, BORCS8-MEF2B, BRD4, BTBD9, BTG2, BTLA, C10orf67, C11orf24, C12orf42, C14orf180, C18orf32, C1GALT1, C20orf173, C5AR1, C5orf15, CABP4, CAMK2D, CAMP, CASK, CASP12, CAVIN4, CBLB, CCDC141, CCDC178, CCDC191, CCDC197, CCDC32, CCDC50, CCDC69, CCL17, CCR2, CCR6, CCR7, CCR9, CD180, CD1A, CD1B, CD1C, CD1D, CD1E, CD200R1, CD200R1L, CD209, CD22, CD24, CD37, CD40, CD44, CD48, CD52, CD55, CD5L, CD70, CD72, CD74, CD79A, CD79B, CD80, CD81, CD83, CD86, CDC25B, CDC42BPB, CDC42BPG, CDC42SE2, CDCA7L, CDK14, CDK5R1, CDKN1A, CDV3, CELSR1, CENPM, CEP20, CEP250, CEPT1, CETP, CFAP299, CFAP410, CFAP418, CHD1, CHD7, CHDH, CHI3L2, CHL1, CHM, CHMP2B, CHMP7, CHST15, CIAO2A, CIITA, CINP, CKAP4, CLASRP, CLCN4, CLEC17A, CLEC4G, CLECL1, CLMB, CLVS1, CNOT6L, CNR1, CNR2, COA1, COL19A1, COL4A3, COPA, CORO1B, CORO7, COTL1, COX8A, COXFA4L2, CPLX3, CPNE5, CR2, CREB1, CSGALNACT1, CSHL1, CSNK1G3, CTCFL, CTSE, CTSH, CTSZ, CUL9, CX3CL1, CXCR3, CXCR4, CXCR5, CYBA, CYBB, CYRIA, CYTH1, DAD1, DAZL, DBNL, DDR1, DDX25, DDX51, DDX6, DEF8, DEFA5, DEFA6, DEFB1, DENND5B, DGAT2, DGKD, DHTKD1, DIP2C, DIPK1A, DKKL1, DLGAP4, DMXL1, DNAJC15, DNMT3L, DOCK10, DOK7, DOP1B, DOT1L, DPF3, DRAM2, DTX1, DUSP5, DUSP8, DYRK2, E2F2, E2F5, EBF1, EBI3, EFR3A, EIF2AK3, EIF3H, EIF4E1B, ELMOD2, ELOF1, ELOVL5, EML4, ENAM, ENTHD1, ENTPD1, ENTR1, EPN1, EPN2, EPS15L1, ERMN, ERRFI1, ESPNL, ETFBKMT, ETS1, EXOC2, EZH1, EZR, FAABTP, FAF1, FAM107B, FAM111B, FAM117B, FAM167A, FAM170B, FAM177B, FAM3B, FAM3C, FAM53B, FAM81A, FAM9C, FARS2, FAT2, FBXO10, FBXO2, FBXO44, FBXW7, FCER2, FCGBP, FCGR3A, FCHO1, FCHSD2, FCMR, FCRL1, FCRL2, FCRL3, FCRL4, FCRL5, FCRLA, FFAR1, FGD2, FGL2, FHL5, FLOT1, FMOD, FNDC11, FOXO1, FSHB, FUT8, FXR1, FXYD1, FXYD7, GAA, GARRE1, GCM1, GCNT3, GDI2, GGA2, GGTLC2, GH1, GLB1, GLDC, GM2A, GMIP, GNG7, GNGT2, GPBAR1, GPCPD1, GPR152, GPR15LG, GPR160, GPR174, GPR183, GPR25, GPR33, GPR68, GPR82, GPT2, GRHPR, GRIK3, GRIN2B, GRK5, GRSF1, GSAP, GSDME, GUCY2C, H3-5, HAMP, HDAC1, HDIP1, HECA, HECTD4, HECW2, HERPUD1, HES1, HEXD, HIP1R, HLA-C, HLA-DMB, HLA-DOA, HLA-DOB, HLA-DPA1, HLA-DQA1, HLA-DQA2, HLA-DRA, HLA-DRB1, HMBOX1, HMCN2, HMOX1, HNRNPH3, HNRNPL, HPS5, HS3ST1, HSD17B6, HTR3A, HUS1, HVCN1, ID3, IFI16, IFI30, IFNAR1, IFNGR1, IFNGR2, IFNLR1, IGLL5, IGSF6, IKZF3, IKZF5, IL10RA, IL13RA1, IL17C, IL17RB, IL18BP, IL19, IL20RA, IL21R, IL22RA2, IL2RA, IL40, IL4R, IL5RA, IL6, IL7, ILDR1, ILF3, INHBE, INSC, INTS6L, IQCB1, IQGAP1, IQSEC1, IRAG2, IRF4, IRF8, ISG20, ITGA3, ITGB3, ITGBL1, JADE3, JAK1, JAZF1, JCHAIN, KASH5, KAT2B, KATNA1, KCNC3, KCNG1, KCNJ1, KCNMB3, KDM6A, KEL, KIAA0040, KIF13B, KIF3B, KLF12, KLF2, KLHDC4, KLHDC8A, KLHL11, KLHL14, KLHL36, KLHL5, KLK1, KLK2, KMO, KNTC1, KRTAP4-2, KRTAP4-3, KYNU, LAMC1, LARGE1, LARGE2, LAX1, LBH, LCK, LCLAT1, LCN10, LCN15, LCN6, LCN8, LCOR, LDHAL6B, LGI4, LGMN, LHPP, LILRA4, LILRB1, LILRB4, LIMD2, LIMS2, LIPI, LIX1, LMAN1L, LMBRD1, LPCAT1, LPGAT1, LPP, LRRC31, LRRK2, LSM10, LSM14A, LTA, LY9, LYN, LYST, LYVE1, LZIC, MAFA, MAJIN, MAP3K1, MAP3K2, MAP3K9, MAP4K4, MAPK1, MARCKS, MBD2, MC2R, MCM9, MDFIC, MEF2A, MEF2B, MEGF11, MELK, METTL8, MFAP3, MGAT5, MICAL3, MIIP, MKLN1, MOB3B, MOXD1, MPEG1, MS4A1, MS4A12, MS4A14, MS4A6E, MSH6, MTCL2, MTG1, MTHFD1, MTMR8, MTOR, MTSS1, MX1, MX2, MYBL2, MYBPC2, MYL2, MYO1C, MYO1D, MYO1E, MYO5C, MYO7B, N4BP3, NAPSA, NCKAP1, NCOA3, NEDD9, NELFB, NETO1, NFATC3, NFYC, NIBAN3, NIPAL4, NIPBL, NLRC5, NLRP1, NLRP11, NMNAT1, NPIPB11, NPIPB3, NPIPB4, NPIPB5, NR0B2, NR1H2, NSF, NT5DC1, NTNG1, NUAK2, NUBPL, NUGGC, NUP160, NUP88, NUS1, NUTM2G, NXPH4, OCM2, OR10P1, OR11H4, OR2T2, OR2T35, OR5AN1, OR6V1, OR9A2, ORAI2, OSBPL10, OSBPL11, OSTN, OVGP1, P2RX5, P2RY10, PAG1, PALM2AKAP2, PARP14, PARP15, PARP8, PASK, PATL2, PAX5, PBLD, PCED1B, PCGF5, PDCD4, PDCD5, PDLIM7, PEAK1, PELI1, PEX2, PGAM2, PHEX, PHF21A, PHTF2, PID1, PIGC, PIGR, PIK3AP1, PIK3CA, PILRB, PKD1L1, PKDCC, PLA2G5, PLAC8, PLCG2, PLCH2, PLEK, PLEKHA2, PLEKHF2, PLEKHG1, PLEKHM2, PLPP3, PLPP5, PLXNA1, PMEPA1, PNOC, POLM, POLR2J2, POLR3K, POU2AF1, POU2AF2, POU2F2, PPFIBP2, PPP1R12B, PPP1R15A, PPP1R16B, PPP3CC, PRAG1, PRDM2, PRDM4, PRKCD, PRLR, PRPS2, PRTFDC1, PSMA8, PSMC4, PSMC6, PTK6, PTPN12, PTPRC, PTPRJ, PUDP, PUS7, PVRIG, PXDNL, PXK, PXMP4, PYGB, PYHIN1, QRSL1, QSOX2, RAB30, RAB36, RAB39A, RAB44, RABEP1, RABEP2, RAC2, RALGPS2, RAN, RAPGEF1, RASGRF1, RBL1, RBM20, RBM38, RCAN3, RCN2, REM2, REPS1, RESF1, RGS2, RGS8, RGSL1, RHBDD1, RHBDF2, RHOQ, RICTOR, RIMS1, RNASE6, RNF207, RNFT2, RP9, RPA3, RPL27A, RPS6KA3, RRAS2, RSPH14, RTN4IP1, RUBCNL, RUFY3, RXFP4, SAA1, SAA2, SAA2-SAA4, SAG, SAMD12, SAMD7, SAMSN1, SCARA5, SCIMP, SCN3A, SCNN1B, SEC11A, SEC11C, SEC22B, SEC63, SEL1L3, SELPLG, SEMA4B, SEMA7A, SENP5, SESTD1, SETBP1, SFMBT1, SGK1, SGO1, SGPP1, SGSM3, SH2B2, SH3BP5, SH3GLB2, SHISA8, SHISAL2A, SHLD1, SIDT2, SIGLEC5, SIGLEC6, SIPA1L1, SIPA1L3, SIRPG, SIT1, SKA1, SKIL, SLAMF1, SLAMF6, SLAMF7, SLC12A3, SLC15A3, SLC15A4, SLC16A11, SLC16A4, SLC17A7, SLC25A19, SLC25A37, SLC2A13, SLC30A4, SLC30A7, SLC37A2, SLC38A1, SLC39A10, SLC6A16, SLC7A7, SMAP1, SMAP2, SMARCB1, SMIM14, SMIM20, SMIM7, SNN, SNX1, SNX18, SNX25, SNX9, SOBP, SOCS5, SOX30, SOX5, SP100, SP110, SP140, SP3, SP4, SPATA31D1, SPIB, SPOCD1, SPP2, SREBF2, SRGAP2B, SRGAP2C, SRMS, SRPK2, SRSF4, SSH2, SSTR3, ST14, ST3GAL5, ST6GAL1, ST6GALNAC4, STAG3, STAMBPL1, STARD5, STAT6, STEAP1B, STH, STIM2, STK17A, STK17B, STK24, STRBP, STS, STX11, STX7, SUB1, SUCLG2, SURF1, SURF2, SUSD1, SWAP70, SYBU, SYCP3, SYNGR2, SYS1, SYT16, SYTL3, TANK, TAP2, TAT, TBC1D9, TCF3, TCL1A, TCL1B, TCTN1, TEAD2, TEKT5, TENT4B, TENT5C, TEX35, TFEB, TGFBR2, TIGIT, TIMD4, TINAG, TKTL1, TLE1, TLR1, TLR10, TLR6, TLR7, TLR9, TMA16, TMCC3, TMEM109, TMEM121, TMEM131, TMEM131L, TMEM132A, TMEM154, TMEM156, TMEM243, TMEM50B, TMEM60, TMSB4X, TMX1, TNF, TNFAIP8, TNFRSF10A, TNFRSF13B, TNFRSF13C, TNFRSF17, TNFSF15, TNFSF9, TNR, TNS4, TOP3B, TP53INP1, TP73, TPD52, TRAF1, TRAF3, TRAF3IP3, TRAK1, TRAPPC2, TREML2, TRIB2, TRPM1, TRPV3, TSHZ2, TSPAN3, TTC13, TTC9, TTLL11, TUBB4A, TULP4, TUNAR, TVP23A, UBAC2, UBE2E2, UBE2G1, UBE2R2, UBE3A, UCP3, UGCG, UGT8, UHRF2, UMAD1, UNC119, UPK3A, UQCRC2, USP12, USP28, USP3, USP40, USP44, USP8, USPL1, UST, UTP18, UTS2B, UVRAG, VANGL2, VASN, VAV2, VOPP1, VPREB1, VPREB3, VRK2, VSIG10L, VWA3B, VWA5B1, VXN, WDFY1, WDFY4, WDR41, WHRN, WNT10A, WNT16, WNT3, XKRX, XPO6, ZBED2, ZBTB25, ZBTB32, ZC3H12D, ZCCHC7, ZDHHC21, ZFR2, ZHX2, ZMIZ2, ZNF175, ZNF19, ZNF236, ZNF280B, ZNF318, ZNF341, ZNF365, ZNF490, ZNF532, ZNF592, ZNF596, ZNF627, ZNF689, ZNF70, ZNF791, ZNF80, ZNF860, ZNF92, ZNRF2, ZPBP2

Column: NIHMS2137280-supplement-Supplementary_Table_2.xlsx-H3K4me123_FDR_0_05_Log2FC_1-Unnamed_84
Genes (937): AAK1, AATF, ABAT, ABHD6, ABI3, ACOXL, ACP3, ACSL3, ACSL4, ACTR3, ADA2, ADAM19, ADAP1, ADAP2, ADCY9, ADD2, ADGRD1, ADGRE1, ADO, ADPRH, ADRB2, ADTRP, AGO4, AGRP, ALDH3B1, ANGPT4, ANKRD16, ANKRD22, ANKRD55, ANKRD66, ANPEP, ANXA8L1, AP1M1, AP1S2, AP3S2, AP5B1, APBB1IP, APBB3, APLP2, APOBEC3A, APOBEC3A_B, APOBR, APOO, AQP9, ARHGAP24, ARHGAP26, ARHGEF10L, ARL15, ARPIN, ARPIN-AP3S2, ASAP1, ASCC2, ASGR1, ASGR2, ATG13, ATG16L2, ATG7, ATP1A2, ATP1A4, AZU1, B4GALT3, B4GALT5, BACH1, BAG3, BAZ1A, BCL2A1, BICRA, BIN2, BLVRA, BPI, BRAT1, C10orf105, C11orf42, C19orf38, C1QA, C1orf185, C22orf42, C3AR1, C4BPA, C5AR1, C5AR2, C7orf33, C9orf72, CAMK1, CAMKK1, CAMKK2, CASP1, CAST, CATIP, CATSPER1, CCDC13, CCDC149, CCDC43, CCDC57, CCL22, CCL4L2, CCM2L, CCN4, CCN6, CCR1, CCR2, CCR3, CD101, CD14, CD163, CD180, CD1A, CD1B, CD1C, CD1D, CD200R1L, CD209, CD300C, CD300E, CD300LB, CD300LD, CD36, CD3E, CD48, CD86, CD93, CDC37L1, CDC42EP2, CDC42EP3, CDCP1, CDH23, CDKN1A, CDKN2B, CEACAM3, CEBPB, CEP350, CERS3, CES1, CETP, CFAP184, CFAP45, CFP, CHIT1, CHRNG, CHST15, CIB1, CIDEB, CIMAP1B, CLCN1, CLCN4, CLEC10A, CLEC1B, CLEC4E, CLEC4F, CLEC4G, CLEC4M, CLEC5A, CLMN, CLN3, CLRN3, CMKLR1, CNBD2, CNBP, COL9A2, COLGALT1, COMTD1, COTL1, COX4I1, CPA6, CPAMD8, CPD, CPEB4, CPM, CPN1, CPNE5, CPQ, CPVL, CREB5, CREG2, CRISPLD2, CSF2RB, CSNK1A1L, CST3, CST6, CSTA, CTCFL, CTLA4, CTSB, CTSH, CTSK, CTSL, CTSS, CTSZ, CX3CL1, CX3CR1, CXCL16, CXorf38, CYB561A3, CYBB, CYP19A1, CYP1B1, CYP2R1, CYRIA, CYRIB, CYSTM1, DAO, DAW1, DEDD2, DEF8, DEFB136, DENND10, DENND1A, DENND2D, DGAT2, DGKG, DGUOK, DHRS7B, DHRS9, DHX34, DMXL2, DNAJC5, DNER, DNMBP, DOCK8, DOK1, DOK2, DTHD1, DUSP1, DUSP5, DYSF, E2F2, ECHDC1, EDNRB, EEF1A1, EFHD2, EFR3A, EGR2, ELF5, ELOC, ELOVL1, ENO3, ENTPD1, ERC2, ERRFI1, ETV3L, EVI5, EXT1, F13A1, F3, FAM120A, FAM20A, FAM81A, FAM9C, FAR1, FBP1, FBXL5, FBXO47, FCAR, FCER1G, FCER2, FCGR1A, FCGR2A, FCGR2B, FCGR2C, FCGR3A, FCGR3B, FCN1, FCRL3, FFAR2, FFAR3, FFAR4, FGD2, FGL2, FGR, FKBP15, FLVCR2, FNDC10, FOLR2, FOLR3, FOXJ2, FPR1, FPR2, FPR3, FRAT2, FSTL5, FUT4, FXYD2, FYB1, GAA, GAPT, GAS2L3, GAS7, GASK1B, GATB, GCA, GDPGP1, GGA2, GIMAP4, GIMAP8, GK, GLCE, GLDN, GLIPR2, GLT1D1, GLTP, GMFB, GNGT2, GNLY, GNS, GOT1L1, GPBAR1, GPNMB, GPR137B, GPR161, GPR183, GPR20, GPR33, GPR65, GPRIN3, GPT2, GPX3, GPX4, GRHL1, GRPEL1, GSAP, GUCY2F, GUK1, GZMM, H3-5, HAPSTR1, HAS1, HBEGF, HCK, HCST, HDAC4, HK1, HK3, HLA-DMB, HMOX1, HNF4G, HNMT, HP, HPD, HRH2, HSBP1, HSD11B1, HSD17B11, HSD3B1, HTR7, HUS1, HVCN1, ICOS, IDO2, IFI30, IFNAR1, IFNAR2, IFNGR1, IGF2R, IGSF23, IGSF3, IGSF6, IHO1, IL10, IL10RA, IL13RA1, IL17RA, IL18BP, IL1RN, IL27, IL31RA, IL4R, INPP4A, IPCEF1, IQCN, IQGAP1, IQGAP3, IRAK3, IRF5, IRF8, IRGC, ITGA7, ITGAL, ITGAX, ITGB2, ITLN1, ITPRID1, ITPRIPL2, ITSN1, JAML, KCMF1, KCNC3, KCNE3, KCNJ15, KCNK7, KCTD6, KIAA0232, KIAA0319L, KIAA0513, KIAA1755, KIAA1958, KIF13B, KIFBP, KIR2DL1, KIR2DL3, KIR2DL4, KIR2DS5, KIR3DL3, KIR3DS1, KIZ, KLF11, KLF4, KLHDC7B, KLHL2, KRT13, KRT36, KRT7, KRT80, KRTAP19-8, KYNU, LARS2, LAT2, LDHAL6B, LGALS2, LGALS3, LHX2, LILRA1, LILRA2, LILRA4, LILRA5, LILRA6, LILRB1, LILRB2, LILRB3, LILRB4, LILRB5, LIPM, LIPN, LPCAT1, LPGAT1, LPP, LRG1, LRP1, LRP3, LRPAP1, LRRC20, LRRC25, LRRK2, LRTM1, LSM10, LTB4R, LTB4R2, LTBR, LY86, LYPD2, LYPD8, LYST, LYVE1, LYZ, MAFB, MAP3K20, MAP3K3, MAP4K4, MAPK13, MAPK3, MARCKS, MARCO, MAS1, MBD3L5, MCL1, MED11, MED8, MEFV, MEGF9, MEI1, METRNL, METTL9, MGAM, MGAM2, MICU1, MLXIPL, MMP25, MMP8, MNDA, MPDU1, MPEG1, MPO, MR1, MRAS, MRO, MRPL33, MRTFA, MS4A14, MS4A4A, MS4A6A, MS4A6E, MS4A7, MSRB1, MTERF1, MTHFD2, MTHFSD, MTMR11, MTSS1, MX2, MYBPC1, MYBPH, MYCL, MYO1E, MYO1F, MYO7B, MYOF, N4BP1, NAAA, NABP1, NAGK, NAIF1, NAMPT, NCF2, NCF4, NCKAP5L, NCOA3, NDRG1, NEDD9, NFAM1, NFIL3, NFKBID, NID1, NIPAL4, NLRC4, NLRC5, NLRP12, NLRP3, NMNAT2, NOD1, NOD2, NPC1, NPEPL1, NPFFR1, NPIPB3, NR1H2, NRBF2, NRG1, NSMCE2, NSUN7, NTSR1, NUAK2, NUP62, NUPR1, NWD1, OAS1, OAT, OLIG2, OPRM1, OR10P1, OR1A1, OR2B11, OR52B2, OR52K1, OR52K2, OR56B4, OR6N2, OSBPL11, OTUD1, OTULINL, OXA1L, OXSR1, P2RX4, P2RY12, P2RY2, P2RY6, PAG1, PARP8, PCARE, PCP2, PDP1, PDPN, PECAM1, PEDS1, PEPD, PFKFB4, PFN1, PGA3, PGA4, PGA5, PGGT1B, PHKB, PHOSPHO1, PID1, PIGX, PIGZ, PIK3R5, PILRA, PIP, PIWIL4, PKD1L1, PKD2L1, PLA2G4F, PLA2G7, PLAC8, PLAGL2, PLBD1, PLD1, PLEKHF2, PLEKHG2, PLEKHG3, PLIN5, PLPPR3, PLSCR5, PNN, PNPLA1, POFUT1, POLI, POLR2J2, POMP, POR, PPARG, PPFIBP2, PPM1E, PPM1M, PPP1R17, PRDM7, PRKAG2, PRKAR2A, PRKCD, PRKCG, PRL, PRLHR, PRLR, PRNP, PRSS37, PSAP, PSTPIP1, PTAFR, PTGES, PTP4A2, PTPN18, PTPN2, PTPN23, PTPRE, PTPRJ, PTX4, QSOX1, RAB20, RAB21, RAB2A, RAB31, RAB35, RAF1, RAPH1, RASSF2, RBL1, RBM47, RBP1, RBPJ, RCAN1, RCBTB2, RDH5, RELT, RETN, RFT1, RGS2, RHBDD2, RHBDF2, RHO, RHOU, RIBC2, RILPL2, RIN2, RNASE1, RNASE2, RNASE3, RNF112, RNF144B, RNF175, RNF216, RPE65, RPL3, RPS9, RRP12, RTF1, RUBCNL, RUMY1, RUMY3, S100A10, S100A11, S100A12, S100A3, S100A4, S100A5, S100A6, S100A7A, S100A8, S100A9, S1PR3, SAMHD1, SASH1, SCAND1, SCIMP, SCN2B, SCNN1A, SDC3, SDHB, SEMA4A, SEMA4B, SERPINA1, SERPINA11, SERPINA2, SERPINB10, SERPINB2, SESTD1, SETD7, SFMBT1, SFTPB, SGCD, SGK1, SGMS2, SGSH, SH2B2, SH2D1B, SH3BGRL, SH3BP2, SH3BP5L, SH3PXD2B, SHKBP1, SHLD1, SIDT2, SIGLEC1, SIGLEC10, SIGLEC11, SIGLEC12, SIGLEC14, SIGLEC5, SIGLEC7, SIGLEC9, SIRPA, SIRPB1, SIRPB2, SIRPD, SLAMF7, SLAMF8, SLC11A1, SLC12A3, SLC12A8, SLC15A3, SLC15A4, SLC16A1, SLC16A3, SLC16A6, SLC18A1, SLC1A2, SLC22A15, SLC22A4, SLC24A4, SLC25A25, SLC25A37, SLC28A3, SLC2A6, SLC31A1, SLC37A2, SLC39A11, SLC46A1, SLC46A2, SLC4A9, SLC5A4, SLC5A9, SLC68A1, SLC6A13, SLC7A10, SLC7A7, SLC7A8, SLC8A1, SLC9A8, SLC9A9, SLPI, SMAP2, SMCO4, SMCR8, SMG7, SMIM35, SNRNP35, SNX18, SNX27, SNX30, SORT1, SOWAHC, SPAST, SPATA31E1, SPDYE3, SPDYE6, SPIC, SPIDR, SPMIP3, SPRYD3, SRA1, SRGAP2, SRGAP2B, SRGAP2C, SRGN, SSH1, ST14, ST3GAL5, ST8SIA4, STARD8, STEAP4, STK38, STK38L, STPG4, STS, STX11, STX12, STX1A, STXBP2, SULF2, SULT1B1, SYNGR2, SYT8, SYTL3, TADA2B, TAGLN, TAS2R38, TASL, TBC1D10A, TBC1D2, TBC1D8, TBC1D9, TCEANC, TCF7L2, TDRD7, TELO2, TENT5A, TESC, TET2, TFEB, TGFBI, TGM3, THBD, THBS2, THBS4, THEMIS2, THOC1, TICAM1, TIMM8B, TIMP1, TK1, TKT, TKTL2, TLR1, TLR10, TLR4, TLR5, TLR6, TLR8, TM4SF20, TM4SF4, TM4SF5, TM9SF4, TMC1, TMCC3, TMED1, TMEM100, TMEM116, TMEM131L, TMEM138, TMEM154, TMEM170B, TMEM176A, TMEM176B, TMEM230, TMEM252, TMEM67, TMEM70, TMEM86A, TMEM8B, TMIGD1, TMPRSS4, TMT1B, TNFRSF10B, TNFRSF1B, TNFSF14, TNFSF15, TNFSF8, TOP3A, TOR1B, TPP1, TPPP3, TPRG1, TRABD2A, TRAF3, TREM1, TREM2, TRIM55, TRIM8, TRIOBP, TRIT1, TRNP1, TRPV4, TSPAN14, TTLL4, TTLL5, TTYH2, TXNIP, TYK2, UBE2D1, UBE2E2, UBE2J1, UBE2R2, UBP1, UCN2, UNC119, UPF1, UPK3A, USP18, USP3, USP32, VAV2, VCAN, VDR, VIPR1, VNN2, VPS53, VSIG4, VSTM1, VWA3B, VXN, WDFY1, WDFY3, WDFY4, WSB1, XCR1, XRCC4, ZBTB7A, ZCCHC24, ZCWPW2, ZDHHC7, ZMYND15, ZNF318, ZNF341, ZNF365, ZNF487, ZNF710, ZNF774, ZP3, ZPLD1
